Source: Rummagene, which extracts columns of genes from supplementary tables. Genes are given as human symbols even where the study used another organism, and not in the table's order.

Genes (8): MMP10 MMP12 MMP13 MMP16 MMP3 MMP7 MMP8 MMP9
Column: nihms600119.nxml--Unnamed_0
Caption: expression, however RIG-I and MAVS expression were critical for the majority of RSV-induced proteases (**Table 1**)  RSV-induced MMP and cathepsin expression in human in SAE cells requires RIG-I and MAVS expressionTargetMMP-1MMP-3MMP-7MMP-8MMP-9MMP-10MMP-12MMP-13MMP-16MMP-19Cathepsin ECathepsin G

Paper: PMC4268269
